Source: Rummagene, which extracts columns of genes from supplementary tables. Genes are given as human symbols even where the study used another organism, and not in the table's order.

Genes (84): ABL1 ACTA2 ACTB ADNP APPL1 ATP7B BBS10 CACNA1D CEP290 CHD7 COL1A1 COL2A1 CRPPA DNAH5 DSTYK ECE1 EFTUD2 EHMT1 EP300 EVC2 FAM20C FGFR2 FGFR3 FLNB FLT4 FRAS1 GATA4 GATA6 GHR HNF1B HRAS IARS1 JAG1 KLHL40 KMT2D KRAS L1CAM MED13L MNX1 MRPS22 MUSK MYH3 MYH6 MYH7 MYRF NEK8 NF1 NIPBL NOTCH1 NPHP3 PDHA1 PEX1 PIEZO2 PIGN PKD1 PKHD1 PLD1 PPM1D PQBP1 PTPN1 PTPN11 RAF1 ROR2 RPL11 RYR1 SBDS SETD2 SMARCA4 SMARCE1 SON SOS1 SOX9 TAB2 TBX5 TCTN1 TGFBR1 TMEM231 TMEM67 TSC1 TSC2 TUBA1A TUBB TUBB3 ZIC2
Column: UOG-66-282-s002.docx-3-Gene

Genes (15): ABL1 ATP7B CACNA1D DNAH7 ECE1 GHR MED13L MYH7 NEK8 PIGN PLD1 PPM1D SETD2 SMARCE1 TUBB3
Column: UOG-66-282-s002.docx-4-Gene

Paper: PMC12401499
